Paper: PMC5751207
Source: Rummagene, which extracts columns of genes from supplementary tables. Genes are given as human symbols even where the study used another organism, and not in the table's order.

Column: ijms-18-02604.nxml--Unnamed_0
Caption: Molbiol (Berlin, Germany) and are listed in Table 1. The primers (sequences given in **Table 2**)  Primer sequences for qPCRTBPAPAF1BAXBCL2BIRC2BIRC3BIRC5CASP3CASP8CASP9CASP10CYC1FADDFASFASLFN1LAMA3P53RELASPP1
Genes (17): MMRN1 BIRC2 BCL2 CASP8 APAF1 FN1 FAS TP53 CASP9 CASP10 RELA FADD BIRC5 SPP1 CYC1 BIRC3 CASP3

Column: ijms-18-02604.nxml--Gene
Genes (20): FAS RELA CASP10 CASP3 LAMA3 CASP8 BIRC3 TBP CYC1 BCL2 CASP9 TP53 FADD APAF1 FN1 BIRC2 SPP1 BIRC5 BAX FASLG
